Source: Rummagene, which extracts columns of genes from supplementary tables. Genes are given as human symbols even where the study used another organism, and not in the table's order.

Genes (7): CCND1, CLDN1, GAPDH, GSK3B, OCLN, TCF7L1, TJP1
Column: toxics-12-00339.nxml-Table_1-Gene

Genes (22): ALKBH5, CBLL1, FMR1, FTO, HNRNPA2B1, HNRNPC, IGF2BP1, IGF2BP2, IGF2BP3, METTL14, METTL3, METTL5, RBM15, RBM15B, VIRMA, WTAP, YTHDC1, YTHDC2, YTHDF1, YTHDF2, YTHDF3, ZC3H13
Column: toxics-12-00339.nxml-Table_2-Genes

Genes (6): FMR1, HNRNPA2B1, IGF2BP2, RBM15, WTAP, YTHDF2
Column: toxics-12-00339.nxml-Table_3-Protein

Paper: PMC11126149
